Paper: PMC10772099
Gene lists read by software from the paper's tables and supplementary files (Rummagene). Names were converted to human gene symbols, whatever the organism studied; row order is not kept.

Column: main.nxml--Target
Caption: been continuously discovered, including natural ingredients, chemical synthesis, and existing clinical drugs (listed in **Table 2**)  Inhibitors and activators of m6A modification enzymesMETTL3METTL3/14FTOALKBH5IGF2BP1YTHDC2YTHDF2YTHDF3–
Genes (7): ALKBH5 FTO IGF2BP1 METTL3 YTHDC2 YTHDF2 YTHDF3
